Source: Rummagene, which extracts columns of genes from supplementary tables. Genes are given as human symbols even where the study used another organism, and not in the table's order.

Genes (15): CCL2, CTSK, CXCL11, CXCL2, CXCL5, F13A1, F3, IL10, IL6, ITGA5, MMP7, PLAU, PLAUR, SERPINE1, TNF
Column: MI2020-5919150.nxml--Gene_symbol
Caption: TNIP1-deficient cells versus those with endogenous TNIP1 levels in their response to poly (I:C) (**Table 1**)  TNIP1 deficiency in HaCaT keratinocytes promotes altered expression of genes associated with wound healing. qRT-PCR array results from HaCaT keratinocytes treated with TLR3 agonist poly (I:C) for 6 hr. Transcript fold changes, with values normalized against housekeeping gene transcript RPLP0, were calculated between poly (I:C)-treated HaCaT keratinocytes previously transfected with either nontargeting or TNIP1 siRNA. PA: plasminogen activator; ECM: extracellular matrix; C-X-C: Cys-X-Cys amino acid motifSERPINE1TNFACXCL11PLAURF3IL-10TGFαITGA5IL-6PLAUCXCL5CCL2CXCL2F13A1CTSKMMP7

Paper: PMC7191359
